Paper: PMC9000847
Source: Rummagene, which extracts columns of genes from supplementary tables. Genes are given as human symbols even where the study used another organism, and not in the table's order.

Column: nutrients-14-01327.nxml--Unnamed_1
Caption: the UK Biobank [19]. Detailed information about the data sources used is displayed in **Table 1**  Characteristics of UK Biobank datasetsAPOA1APOBHDLLDLTGKHOAKOAHOA
Genes (5): APOA1, APOB, HSD11B1, MATN3, TG
